Paper: PMC1261263
Source: Rummagene, which extracts columns of genes from supplementary tables. Genes are given as human symbols even where the study used another organism, and not in the table's order.

Column: 1471-2164-6-135-S1.xls-Additional_File_1-Unnamed_5
Caption: 1–5 libraries [25,26]. and CSIRO Livestock Industries ovine and bovine cDNA libraries [27,28] (see **Additional file 1**)  Additional File 1Defined Gene. This file lists the details of the bovine and ovine candidate genes and controls selected for inclusion on the Bovine Innate Immune Microarray. The list includes Genbank accession numbers and BlastN results for each sequence  Click here for file
Genes (1032): CD37, MAP3K11, ENG, BTG2, SQLE, TIMP1, MAPK3, SLC3A2, GFRA2, PPP5C, MED1, CALM3, CCL19, FGFR2, CAT, CSNK1D, SLC25A3, PTPN12, EIF6, NFKBIA, CASP1, NR4A1, MAPKAPK2, ANXA1, AIF1, IL18BP, PSMC6, MYC, IL7R, MMP2, EIF4E, EIF3C, TPI1, VPS54, NFATC1, GAA, CFHR3, AHCY, ARID4A, PACSIN3, MAP3K14, PTGS1, C8A, TPM2, TGFB2, UAP1, CSNK1G3, KRT17, ARL4C, IFIT2, ENO1, PDE2A, IFNGR2, DCN, RXRB, GAPDH, CDIP1, DUSP6, HLA-DRB1, TSPAN2, ATP2A2, PPP6C, EFNA4, IKBKB, PRKCZ, NEU1, SAA2, TGFBR2, SOD1, TNFSF12, GAP43, ANGPT2, ENOX2, BMPR2, UCK1, PCSK6, MMP23B, DOLK, NUDC, ANXA7, WDR83OS, EGFR, ITGB2, DAXX, MBOAT7, CHUK, ACOX1, HSF1, CDH11, CD63, STAT4, TSHZ3, GABBR1, TWF2, TPP1, NF2, ITGA6, CD1D, ELP1, PDGFB, BIRC5, MCHR1, A2M, TRADD, LTA, ADORA1, CLIC1, GOLPH3, MXI1, CCNG1, INPP5D, BCL6, HSPE1, CFB, CTNNA2, NCF2, LTBP1, HEXB, MYCN, CDH6, CFL1, EWSR1, ZCCHC17, ARL4A, CABIN1, PTN, NFKBIL1, FASLG, IRAK3, PTPN11, FLOT1, IL2RB, HIPK2, SERPINC1, APC, ACVR1, CCNDBP1, RSL24D1, ACOT7, SRPX, FASTK, BAD, TAOK3, EPHA3, SSRP1, APH1A, DNMT1, DLK1, MAP2K3, FCER1G, MMP13, MYL3, ITGAX, NFKB1, PFDN2, CNDP2, C9, IGFBP3, IL12RB1, C1R, CD53, LTB, EPHB4, ARF1, VARS2, COL6A1, TES, SIAH1, IGF1R, SH2D1A, SMAD4, MAP2K4, DAP3, PGF, PSMB5, ARF5, HSPA1A, RARA, STXBP3, MRPS7, PDCD6, TMEM123, PTPN7, CD47, ITGA8, BSG, IRF7, DUSP7, TLR4, SCARB1, ACVRL1, CALM1, VAV1, DFFB, TCAP, MCL1, APAF1, IL2RG, PTPN2, DYNLL1, TP53I3, IER3, CFLAR, PTK2, ITGA3, SLC39A6, IL18, PRKCE, TNFSF8, CD82, CD19, CXCR2, ITPR2, KSR1, CSNK2B, CD81, IL23A, ETS2, BAG6, FGF13, ILKAP, GPX4, STIP1, TFRC, CD5, COLEC11, MAX, ARHGDIG, GNL2, RXRG, SLC39A7, EFNB2, PLA2G1B, MST1, PPP2R2A, ZAP70, PIK3C2B, MME, CIAO2B, PECAM1, TRAF3IP3, PXN, BCL10, DOCK2, DEFB103A, CD8A, AGER, RAN, SKAP1, CTSD, CEBPG, CREB1, RAPGEF1, CDH10, B3GALT4, PRKACB, BTC, NAP1L1, NR2C1, PCMT1, PARP1, SRSF10, E2F4, NTRK1, MMP19, PCDH1, HBEGF, FUS, TP63, RHOD, HMGB2, GTF2H2, NRP2, DUSP2, ETF1, BAX, CALR, PDGFA, BRAF, MAP3K12, EGR2, PRL, POU2F1, PGRMC2, RBL2, YY1, SKIC2, CXCR3, GNL1, CALM2, TIMM17B, PSEN2, MTOR, TRAFD1, ICAM5, C7, HDAC1, IDH1, ITPR1, FGFR3, COL2A1, PRKD3, RARB, MAP3K3, BIRC3, MAPKAPK5, TRAF3, ID3, SERPING1, DUSP5, ARF6, SMAD2, PSAP, CD38, CAMK1, NOS2, CBS, CXCL1, PAX6, DFFA, CCR3, JUN, TRAF4, EPHA1, SLC31A2, LAMP1, HLA-DOA, CTSA, ARL6IP5, GLO1, VAV3, PI4KB, TNF, KRT7, FLT3, MDM4, POU5F1, PLEC, ITGB1, CLK1, LIFR, GATA4, ALOX5, SMN2, SMPD2, AUTS2, RPS6KA3, ITGB4, EPHB2, BIRC6, TUBA4A, ILK, PSMD12, FGFR4, RPS6KA1, DYNC1I2, CSNK2A1, TNFSF13, TAPBP, PKN1, OTUB1, LTF, SH3GLB1, CCL21, PAX8, ANAPC5, BTK, SIRPA, PRKDC, SLC7A10, ABCB1, MST1R, COX7A2, TLR5, RGS2, ITGB7, CD72, HLA-DMB, B2M, OSMR, XRCC5, EPHB6, PFKL, SPTAN1, BMP7, SERP1, PLD1, MAPK13, MDH2, FGA, CALY, ICOS, ACTB, CAMTA1, ITGAM, MUSK, ERBB4, RACK1, CCNB2, MDC1, FANCG, PPARG, IL1RAP, ITGA2B, SERPINB8, CDC14A, CD74, TRAF2, HAT1, IL16, RGS19, CDH2, STARD10, SEMA5A, CDK2, TYROBP, CTNNB1, WT1, ETV5, RHOA, MSR1, PPP1R10, FLT4, ETV4, LSAMP, MAP3K5, ASAH1, NEDD4, SCAMP2, CDK10, KLF7, ITGA5, CYCS, EHMT2, CCL5, TLK1, PDCD10, PFN2, CHST15, PML, COPS7B, CD44, MAP3K4, CCL20, GSK3B, SDC1, GPSM3, CASP6, PIN1, DAPK1, RGS14, CLU, CSNK1G1, COPS5, MCM4, SERPINB5, ATP6V1H, ACADVL, PACSIN2, RARG, TANK, CD40, HPRT1, CCND2, STAT6, COASY, KCNJ2, P2RX6, NTF3, GSK3A, AFP, TMEM59, BMP4, DPP4, FAS, AOPEP, GRB2, RBP4, ITGAV, TIAM1, TRMT10C, MAPK8, NOTCH3, GADD45A, BAG4, OTUD4, IER5, C3, C4B, TXK, STAT2, GSTO1, RELA, MMP24, CAPN3, PRODH, TNFRSF21, XRCC6, HINT1, DDR1, MMP15, GPR19, ID1, SPP1, GADD45B, CDKN1A, PIK3C2G, BNIP3, NTRK3, IK, GABARAPL2, PIAS1, CCNA2, CAST, DOCK1, FUT8, PPP1R11, PTPRC, YWHAZ, VPS52, S100A2, RIPK2, SEPTIN5, ELK1, ARF3, RPS8, TGFBRAP1, CSF1, FBXW2, ATP5F1B, ARAF, STAT3, THBS1, CFP, TNFRSF25, CD6, ALB, TNXB, FGB, JAK1, TREX1, PTPN3, IMPA1, DDX5, BAK1, ROCK1, EPB41L2, SIT1, CMTM8, ATR, NR2F2, ST6GAL1, SMAD7, IL6ST, STAT5B, TUBA1B, PSMB8, FGG, GATA1, LCP2, DDI2, HMGB1, HNRNPU, MDK, KRT5, EZR, IGFBP6, ANKFY1, RAC1, CSF3, USP4, CAPN5, FLT3LG, CD79B, IL6R, EGR3, BTG1, VIM, ITGA7, UBC, ARL3, MYO18A, TIE1, JUNB, TRAF5, DNAH9, SELP, HIF1A, FTH1, PTPN4, TEAD1, VRK2, YWHAE, BBC3, SOD2, CUL2, TRAPPC2L, HNRNPD, NEDD8, POMP, PTPN6, TCF19, PIK3CG, STIM1, IL7, FYB1, LY96, TCF12, NELFE, CSF1R, ALDOC, CIDEA, PRSS1, GSN, ADAMTS4, CCR1, FCMR, NDUFA10, ANXA13, SFRP1, TIMP2, PDE1B, YWHAH, RPS6KA2, CCL4, DXO, SMAD3, TP53, ARF4, AP2M1, CASK, CCL1, TRPC6, TAP1, UBE2V1, PNN, ITGAL, PISD, PLG, KRTCAP2, PRMT2, FGFR1, MAP2K5, DAD1, IL12A, APBA2, MSH5, C1QB, TPR, CHIA, OSTF1, HSPD1, ACACA, CHST10, MTPN, FOSB, HLA-DRA, SNX2, DUSP1, IL10, RB1, ITPR3, NFE2L2, KIT, C8G, TMEM94, NOS3, PDCD6IP, AXL, HCK, HLA-DQB1, PPARGC1A, CD3G, GGH, RPL19, TIGD2, IMPACT, ABCF1, CD24, ITGB3, NGF, PDE9A, MARCKS, CXCL2, INPP1, IGFBP2, ING4, CDH3, CD180, IRF3, SRI, TLR3, PTPRM, CSNK1A1, GLG1, CD36, NACA, LDHB, PRDX4, MARCKSL1, IGFBP7, NPR1, NUMA1, IRF9, TRIM26, SP1, NDUFV1, PTPN1, NEDD4L, NTF4, DEDD, HLA-DMA, RPL21, ATP6V0C, CSK, IL1R2, NFATC4, SUMO1, SMPD1, NR4A3, RANBP3, SCARB2, AGTR1, CCR8, FNTA, BCR, TCF3, PTX3, NFKBIE, HLA-A, THPO, EPHA7, PPP3CC, CFD, APEX1, SRP68, PMP22, CSN2, SOS1, PHB1, MADD, TLN1, RING1, PDE4D, IL10RA, HSD17B8, RAD51D, EFNB1, ITGAE, TJAP1, ARHGAP1, HIPK3, SLC2A4, ICAM1, RBBP7, C2, PI4KA, FGD1, NXNL2, ACTG1, KLHL13, PSMB9, MYOD1, LTBR, HLA-B, LMNA, TIMP4, CASP8AP2, IGF1, DGKA, TRAF1, DOCK3, SNAP23, PDCD1, HMGN2, MSH3, ADAM10, R3HDM4, PPT2, SF3B1, DDIT3, CRIP1, TGFB3, CBLC, PTPRK, IGFBP5, PDCD11, LITAF, NFE2, KPNA3, MAP2K6, UBB, GSTM1, NFATC3, PCNA, BRCA1, FABP3, LCK, SYT1, EGR1, PSMD1, TUBA1C, IRF2, CD40LG, DUSP11, IL11RA, HSD11B1, NRAS, DLK2, FTL, CORO2B, CXCL10, YES1, GATM, REL, ABL2, E2F3, ENC1, PPP3R1, WRN, MAP4K4, GHR, IKBKG, INHA, DYRK1A, ADORA2B, PRKD1, FKBP2, RAP1A, CSNK2A2, PLCG1, GARRE1, C8B, PPP3CB, ABL1, TAL1, LGALS1, SFRP5, NDUFB8, CAMP, NCOR1, EPO, ZNF174, HLA-DRB5, C1QBP, CBFB, IL4R, C5, WHR1, BMX, PTPN14, PFDN6, PDPK1, CCR7, TP53BP1, PDGFRA, ADAM17, MMP11, RPS18, TIMP3, BAP1, CAPN1, ERCC3, ENPP1, BCL2, CCR9, CD96, CCN2, HLA-DQA1, CXCR5, CHEK1, NUDT6, TLR7, ATF3, CD14, ACTA2, MAP4K2, MCRS1, CLIC4, CSF3R, SRSF6, SQSTM1, SLAMF1, CD27, WFDC3, FADD, RAD9A, ANPEP, HDAC3, CD68, TGFBR3, ELAVL4, MMP9, MSN, NGFR, MMP14, COL11A2, CAPS2, MAP2K2, CNTFR, PIK3CD, BUD23, TIMM10, MAP3K7, ITGB5, TLR1, CX3CR1, HGF, GRAP2, ACVR2B, IGF2, PDLIM1, FCGR2B, PPP1R3C, ACTA1, RIPK1, ECSIT, GZMH, NUB1, BRD2, CRADD, KIFC1, HCLS1, LAMP2, PDE4A, FOS, TP53INP1, TAP2, RHOB, LBR, TMEM183A, PTMA, WDR46, HSP90AB1, FCGRT, ARHGDIB, PPP1R1A, EEF1A1, IRF1, IL10RB, CD9, FYN, CD86, ITGA4, RPS6KB1, BATF, CD163L1, EPHB3, CDSN, FST, EP300, ANG, CXCL6, CXCR4, PPIA, DNAJC5, TCF4, STAT1, TNFRSF18, MAPK9, MAP4K1, MRPS18B, RAF1, TPP2, TRAP1, BCL2L2, FOXO1, GABARAP, HSPB1, DRG1, MPL, LMNB1, ERBB3, CCR5, EPB41, NT5E, EPOR, PBX2, PRRC2A, TACC3, ATF6B, RGL2, FABP5, CXCR6, NFKB2, CXCL12, PLCG2, CCL3L1, LEP, CAV1, NAPA, MMP17, EIF4G2, CD28, CASP7, PLAUR, TNFSF13B, WNT4, MAPKAPK3, NTRK2, MMP16, CCR4, GPR37, TRIM39, ADAM19, MCM5, BMPR1B, NSMAF, HOXA5, SYK, LGALS3, AIFM1, INHBA, CAPN2, ATP5MK, PRKCI, ARHGDIA, CCL11, PPARA, SAFB, AKT1, GRB10, BCL2A1, FURIN, CHI3L1, IGFBP4, PLIN2, SORBS1, IRF8, EPHA2, VCL, RBBP4

Column: 1471-2164-6-135-S2.xls-Additional_File_2-Unnamed_1
Caption: controls not present in the cDNA libraries were amplified using gene specific primers (see **Additional file 2**)  Additional File 2Gene Specific Primers. This file lists the primer sequences for candidate genes and controls selected for inclusion on the Bovine Innate Immune Microarray. The list includes the Genbank accession numbers for the bovine, human or ovine sequence used as a basis for primer design for each gene  Click here for file
Genes (76): OSM, HMGCR, TLR8, TIMP3, IL13, NRG1, CXCL2, CCL3L1, CD3G, IL1RN, GPD1, SELE, SELL, LALBA, RBP3, IL17A, LBP, CSN1S1, CD1A, MMP7, ERBB2, IL4, FGB, IL2, IRAK1, IFNAR1, FCGR3A, LPO, IL2RA, VCAM1, TNF, CXCR3, TGFBR1, IFNG, IRAK4, PRKCA, PRKCB, DUOX1, IL1B, PPARG, IL12RB2, TLR6, CTLA4, IFNAR2, LEPR, LPL, B4GALNT2, CD80, TGFB1, CD2, STAT1, IL15, GAPDH, MMP1, NOS2, CCL2, CSN3, LEP, TLR2, CXCL8, CXCL6, XCL1, TLR1, IL3, CD247, CD3D, TRAF6, IFNB1, IL6, PTGS2, MUC1, IFNW1, TLR9, IL1A, CD69, CSF2
